Paper: PMC10642394
Gene lists read by software from the paper's tables and supplementary files (Rummagene). Names were converted to human gene symbols, whatever the organism studied; row order is not kept.

Column: Table2.DOCX-0-Genes; Table2.DOCX-1-Genes
Caption: Click here for additional data file
Genes (10): SRC, ESR1, CASP3, STAT3, HSP90AA1, JUN, EGFR, VEGFA, MAPK3, AKT1
